Paper: PMC5787481
Gene lists read by software from the paper's tables and supplementary files (Rummagene). Names were converted to human gene symbols, whatever the organism studied; row order is not kept.

Column: oncotarget-09-464.nxml--Gene
Genes (15): CYLD, PIK3CA, KMT2C, TAGAP, FAT1, ASXL1, FBXW7, PHLDA3, DDX5, ZNF469, TRIP12, MCM4, MCC, MAP3K20, NOTCH1
